Paper: PMC9700799
Source: Rummagene, which extracts columns of genes from supplementary tables. Genes are given as human symbols even where the study used another organism, and not in the table's order.

Column: 41467_2022_34865_MOESM14_ESM.xlsx-Fig_9A-Unnamed_1
Genes (8): KRT5, KRT15, KRT16, KRT10, KRT4, KRT7, KRT14, KRT9
